Paper: PMC13517080
Gene lists read by software from the paper's tables and supplementary files (Rummagene). Names were converted to human gene symbols, whatever the organism studied; row order is not kept.

Column: v1.xml-Table_6-Formulation; v1.xml-Table_11-Sample; v1.xml-Table_12-Sample; v1.xml-Table_13-Sample; v1.xml-Table_17-R2_Swelling_Phase; and 1 more
Genes (10): ATP5PF, F10, F11, F12, F2, F3, F5, F7, F8, F9
